Paper: PMC4136736
Source: Rummagene, which extracts columns of genes from supplementary tables. Genes are given as human symbols even where the study used another organism, and not in the table's order.

Column: pone.0104652.s005.xlsx-Coding_INDELs-Unnamed_6
Caption: by coding INDELs, many (284, 20.91%) of which contained two or more coding INDELs (**Table S4**)  Coding INDELs in each chromosome. (XLSX)  Click here for additional data file
Genes (957): AASDH, AATF, ABAT, ABCB6, ABCC4, ABCC6, ABCD2, ABHD10, ABHD11, ABL2, ABLIM2, ABRA, ABRAXAS1, ABTB3, ACADS, ACADSB, ACRBP, ADAM19, ADAMTS13, ADAMTS17, ADAMTS2, ADAMTS20, ADCY2, ADCY5, ADGRB2, ADGRF5, AFDN, AGBL1, AGBL2, AJAP1, AK9, AKAP8L, AKAP9, ALG10, ALG8, ALKBH1, ALKBH3, ALPK1, AMH, ANAPC1, ANAPC4, ANGEL2, ANKIB1, ANKRD13B, ANKRD16, ANKRD2, ANO2, ANXA11, ANXA4, AP4E1, APC2, APEH, APLF, APPL1, AQR, ARHGAP11A, ARHGAP22, ARHGEF38, ARID3B, ARID5B, ARL2BP, ARMC9, ARMH1, ARSD, ASB15, ASPM, ASTN2, ASXL3, ATG2B, ATL1, ATMIN, ATP10B, ATP10D, ATP11A, ATR, AXIN2, BCAR1, BCL2L14, BICC1, BIRC7, BMP6, BMS1, BNIP1, BRCA2, BRD2, BRD8, BTF3L4, BUB1, C12orf43, C14orf39, C15orf40, C1orf116, C1orf52, C1orf53, C2CD2, C2CD3, C9orf85, CABLES2, CABYR, CACNA1G, CALD1, CARMIL2, CBX4, CC2D2A, CCDC137, CCDC14, CCDC171, CCDC180, CCDC191, CCDC198, CCDC60, CCDC61, CCDC66, CCDC73, CCDC89, CCNJL, CCSAP, CCSER2, CCZ1, CD101, CD34, CD3D, CD69, CD93, CDC123, CDC42EP1, CDCA7, CDCA7L, CDH11, CDH18, CDH20, CDHR2, CDK5RAP2, CEBPZ, CECR2, CEL, CELF2, CENPC, CENPF, CENPN, CEP112, CEP162, CEP192, CEP250, CEP350, CEP55, CEP85L, CEP97, CERCAM, CFAP43, CFAP97, CFDP1, CHD7, CHD9, CHGB, CHKA, CHL1, CHTF18, CIAO1, CIAPIN1, CKAP2, CKAP5, CLCA2, CLEC19A, CLIC5, CLOCK, CLPTM1L, CMAS, CNGA1, CNGB1, CNKSR2, CNN2, CNN3, CNST, COBL, COIL, COL15A1, COL17A1, COL19A1, COL25A1, COL4A5, COL9A2, COMMD9, COMTD1, COQ9, CORO7, CPE, CPED1, CPNE9, CPSF4L, CRACD, CRACR2B, CRISPLD2, CRPPA, CSK, CSNK1E, CTC1, CTHRC1, CTNNA1, CTSB, CUZD1, CWC22, CYP46A1, D2HGDH, DAD1, DAGLA, DBN1, DBX2, DCAF6, DCLK3, DCLRE1C, DCTN1, DDB1, DDX10, DDX31, DDX50, DECR2, DENND1B, DES, DIMT1, DISC1, DLGAP5, DLK1, DMXL2, DNAAF2, DNAAF4, DNAJA4, DNAJC19, DNAJC28, DNAJC6, DNASE1, DNTTIP2, DOC2B, DOCK10, DOP1A, DPT, DRC11, DUSP28, DYDC1, DZIP1L, E2F2, E2F4, EDARADD, EFNB1, EHD4, ELAPOR1, ELN, EMC1, EMCN, EME2, EMSY, ENPP2, ENPP3, ENTPD2, ENTPD3, EPB41L2, EPHB1, EPS15, ERBIN, ERCC5, ERCC6, ERG, ERGIC1, ERMN, ESF1, ESPL1, ETFA, ETNPPL, EVA1B, EVC, EVI5, EXOC8, EXOSC2, F5, FAM114A1, FAM114A2, FAM117A, FAM131A, FAM131B, FAM135A, FAM13B, FAM149A, FAM149B1, FAM163A, FAM171B, FAM184B, FAM193A, FAM204A, FAM20A, FAM76A, FAN1, FANCA, FANCI, FANCM, FASTKD4, FBXL20, FBXO34, FBXO43, FBXO7, FER1L6, FEZ1, FFAR4, FHAD1, FILIP1, FIP1L1, FIRRM, FKBP1B, FLT4, FMN2, FMO4, FNIP1, FOXF1, FOXN1, FRMD4A, FTSJ3, GABRB1, GADD45B, GAMT, GARIN2, GASK1B, GDPD2, GEN1, GLA, GLYR1, GNL2, GNPTAB, GOLGA4, GPAT2, GPATCH4, GPATCH8, GPLD1, GPN1, GPR20, GPSM1, GPSM2, GPX4, GREB1, GSC2, GSDMA, GSDME, GTF2H3, GTF3C1, GTPBP1, GTPBP8, GUCA1B, HAND1, HCRTR2, HDAC10, HEATR3, HEATR6, HECTD4, HECW2, HELQ, HERPUD1, HHIPL2, HHLA1, HIPK3, HMGXB3, HNRNPLL, HORMAD1, HORMAD2, HS6ST3, HSP90AA1, HSP90AB1, HSPBAP1, IBSP, ICOSLG, ID1, IFNAR2, IFNGR1, IFT172, IFT38, IFT88, IGF1R, IGF2BP3, IGSF3, IGSF5, IKBKB, IKBKE, IL12A, IL9R, IMMT, IMPA1, INO80D, INPP5B, INPP5K, INSYN2A, INTS4, IQCH, IQCJ, KANK3, KANK4, KATNIP, KCNE1, KCNH2, KIAA1755, KIF12, KIF19, KIF21A, KIF24, KIF7, KIFC3, KL, KLB, KLHDC4, KLHL18, KLHL20, KLHL3, KLHL5, KRT15, L3MBTL3, LAMA5, LAMB4, LAMP1, LCA5L, LCOR, LCT, LDB1, LETM2, LGI2, LHX6, LIAS, LIG4, LIMA1, LIMCH1, LIMK2, LIMS1, LMAN2, LMLN, LMNA, LMNB1, LMO7, LONRF2, LONRF3, LPIN1, LRATD2, LRG1, LRP12, LRP6, LRRC10B, LRRC34, LRRC42, LRRC74A, LRRFIP2, LRRIQ1, LTA4H, LTC4S, LYST, MAGI2, MAK, MAMDC4, MAML2, MAMLD1, MAP1A, MAP2, MAP3K19, MAP4, MAP9, MAPK8IP3, MARCHF6, MARF1, MAST2, MATN4, MAVS, MBOAT4, MCM8, MDN1, MED12L, MED15, MEF2D, MEGF6, MEI1, METTL15, MGA, MICAL1, MICAL2, MIDEAS, MIS18BP1, MISP, MKI67, MKS1, MLH3, MLN, MLXIP, MMS22L, MOV10L1, MPG, MPHOSPH9, MPLKIP, MPZL1, MRM1, MROH1, MRPL1, MRPL24, MRTFA, MRTO4, MSH3, MSI1, MST1R, MT-CO1, MT-ND3, MT-ND5, MTCH2, MTDH, MTHFSD, MTIF2, MTMR10, MTPN, MUC4, MUC5AC, MUC6, MYBPC3, MYH3, MYLK2, MYNN, MYO15A, MYO1D, MYO5A, MYO5C, MYO9A, MYOF, MYPN, MYRF, MYRIP, N4BP2, NAA30, NACAD, NAF1, NAPEPLD, NBAS, NBEAL2, NCAPD2, NCAPH, NCEH1, NCF2, NDUFAF1, NDUFB3, NEFH, NEK11, NELFE, NES, NFKB1, NFKB2, NFKBIE, NGFR, NHLRC3, NID2, NIFK, NIN, NINL, NIPA1, NIT2, NKTR, NOC3L, NOLC1, NOP2, NOP56, NOX5, NOXRED1, NPAS2, NPC1, NPHP4, NPNT, NRBP2, NRDC, NRG3, NRSN2, NSMCE2, NSUN2, NTAN1, NUCLEOLIN, NUP160, NUP54, OBSCN, OCLN, ODAD2, OFD1, OPHN1, OR51Q1, OR51S1, OSBP, OSBPL7, OTOA, OTOG, OTOGL, OTOL1, OTUD7A, P4HA3, PAK1IP1, PARD3B, PARP6, PASK, PBK, PBRM1, PCARE, PCK1, PCLO, PCTP, PDCD1, PDE11A, PDGFD, PDZD2, PDZK1, PELI2, PES1, PGM3, PHACTR2, PHACTR4, PHAX, PHB1, PHC2, PHF3, PHLDB2, PHLPP2, PHRF1, PI4K2B, PICALM, PIGB, PITX1, PKDREJ, PKN3, PLAGL2, PLCE1, PLCG1, PLCH1, PLCXD2, PLEKHG4, PLEKHH1, PLEKHM1, PLK4, PLXNC1, PMCH, PMEL, PNP, PNPLA7, POLQ, POLR1A, POMT2, PPARGC1B, PPFIA1, PPM1D, PPP1R14D, PPP1R15B, PPP6R3, PRCP, PRDM8, PRKCB, PRKCH, PRKDC, PROM2, PRRC2C, PRSS56, PRUNE2, PSIP1, PSMD13, PTCD3, PTPN13, PTPN23, PTPRN, PTPRN2, PURG, PWP2, PYCR2, PYGO1, PYROXD1, RAB3GAP1, RAB44, RABL6, RAD51AP1, RANBP17, RANGAP1, RBBP6, RBL1, RBM20, RBMS2, RCAN2, RCSD1, RFX4, RFX6, RFX7, RGS12, RGS22, RHD, RIMS2, RIOK1, RIOX2, RIPK1, RNASEL, RNF186, RNF213, RNF217, RNF41, RNF6, RNPC3, RP1L1, RPAP1, RPAP2, RPS19BP1, RPUSD4, RRP1B, RSBN1, RSPH1, RSPH6A, RUFY1, RUNX2, RUSC1, RUSC2, RXFP3, RXRG, SCAF11, SCAPER, SCFD2, SCN4A, SCN8A, SCYL3, SDC2, SEC23IP, SEC24B, SEC24C, SEC24D, SEC31A, SEL1L3, SELE, SEMA4G, SEMA5A, SEMA6D, SENP5, SERBP1, SERPINF1, SETBP1, SETD1B, SETX, SEZ6L, SGSH, SH2D3C, SH3TC2, SHANK3, SHCBP1, SHISAL2A, SHOC1, SHQ1, SIX4, SKA3, SLA2, SLC13A1, SLC14A2, SLC16A10, SLC16A6, SLC20A2, SLC25A12, SLC25A48, SLC26A1, SLC26A8, SLC27A1, SLC2A6, SLC35F2, SLC35H1, SLC38A2, SLC44A2, SLC45A4, SLC4A10, SLC7A6OS, SLF2, SLITRK5, SLX4, SMARCA2, SMARCAD1, SMCHD1, SMG6, SMYD3, SNAPC3, SNAPC4, SNRNP40, SOCS7, SORL1, SOWAHB, SOWAHD, SP1, SPAG1, SPAG17, SPARCL1, SPATA18, SPATA6, SPEN, SPOCK1, SPRTN, SREBF2, SRF, SRGN, SRMS, SRSF4, SSTR4, STAMBP, STARD8, STIL, STIM1, STK3, STRN3, STXBP5L, SUGP1, SUN1, SUSD3, SVOP, SWAP70, SYCP2, SYCP2L, SYDE2, SYNJ2, SYPL2, SYTL2, TADA1, TAF1A, TAF6L, TARBP1, TAS1R3, TASOR, TASOR2, TBC1D12, TBX10, TCERG1L, TCF20, TCOF1, TDP2, TDRD1, TDRD12, TDRD9, TELO2, TESK2, TET2, TET3, TFPI, TG, TGS1, THAP9, THBS2, THRSP, TIGD3, TLK2, TMC3, TMC5, TMED6, TMED7, TMEM108, TMEM144, TMEM154, TMEM156, TMEM237, TMEM245, TMEM51, TMEM52B, TMEM68, TMEM87A, TMIE, TMPRSS3, TNFAIP3, TNIP3, TNKS, TNNI2, TOE1, TOMM22, TOP2B, TOPBP1, TOPORS, TOX3, TPBGL, TPRN, TPX2, TRAK2, TRANK1, TRAPPC8, TRIM3, TRIO, TRPM6, TSEN2, TSGA10, TSHR, TSLIG3A, TSLIG3B, TSPAN18, TSPAN32, TSPAN7, TSPOAP1, TSR1, TSR3, TTC14, TTC17, TTC29, TTC39C, TUBGCP6, UBE3D, UBR4, UBTD1, UNC13A, UNC13C, UNG, UNKL, URB1, USF3, USP30, USP47, UTP18, VASN, VCF1, VEPH1, VHL, VIL1, VPS13B, VPS13C, VPS13D, VRK3, WBP2NL, WDCP, WDR25, WDR27, WDR74, WEE2, WNK2, WNK4, WRN, WWC1, WWOX, WWP2, WWTR1, XPC, XPO1, XPO6, XRRA1, YBX3, YEATS2, YIPF3, YTHDF3, ZBED4, ZBTB20, ZBTB33, ZBTB38, ZC2HC1A, ZCCHC4, ZDHHC1, ZFP64, ZHX3, ZNF106, ZNF217, ZNF292, ZNF326, ZNF341, ZNF385C, ZNF407, ZNF469, ZNF507, ZNF609, ZNF638, ZNF668, ZNF804B, ZNF830, ZNF839, ZP4, ZSCAN2
